Paper: PMC4636795
Source: Rummagene, which extracts columns of genes from supplementary tables. Genes are given as human symbols even where the study used another organism, and not in the table's order.

Column: 12885_2015_1895_MOESM2_ESM.xls-Sheet1-Unnamed_1
Genes (1084): AACS, AARS1, ABCA1, ABCC9, ABCE1, ABCG1, ABHD15, ABLIM3, ABTB3, ACE2, ACKR3, ACOT13, ACSF2, ACSS2, ACTN2, ADAMTSL4, ADIRF, ADM, ADPRH, ADSS1, AFMID, AGO2, AHNAK2, AIM2, AIRE, AKR1B10, AKR1C3, ALDH1A3, ALDH3A1, ALDH5A1, ALOXE3, ALS2CL, AMIGO2, AMN1, AMOTL2, ANAPC11, ANKRD1, ANKRD27, ANKRD33B, ANKRD52, ANKZF1, ANO8, ANXA10, ANXA4, ANXA8, AP5Z1, APAF1, APOL1, APOL3, ARCN1, ARF5, ARF6, ARHGAP25, ARHGEF11, ARHGEF16, ARHGEF4, ARHGEF5, ARID5B, ARL13B, ARL14, ARL6IP5, ARMC1, ARPC1B, ARRDC3, ARRDC4, ARSI, ASB9, ASH2L, ASNS, ASS1, ATG9A, ATL1, ATOX1, ATP11C, ATP2B4, ATP6V1C2, ATP8B1, ATP8B2, ATRAID, B3GNT3, B3GNT9, B4GALNT3, BACE2, BAK1, BASP1, BBS12, BBS4, BCAR3, BCO2, BCS1L, BDH2, BDKRB2, BDNF, BEX3, BIRC2, BLVRB, BMP5, BMP6, BOD1, BORCS7, BTBD3, BTBD9, BTG1, C11orf96, C12orf57, C17orf58, C18orf32, C19orf33, C1GALT1C1, C1QTNF6, C1R, C1S, C1orf210, C1orf226, C1orf54, C2orf76, C3, C3orf52, C5orf34, C6orf132, C6orf141, CA9, CALB1, CALML5, CAPG, CAPNS1, CARD16, CARMIL1, CASP5, CASP7, CAV1, CAVIN3, CBLC, CBLN3, CBR3, CBX1, CCDC102A, CCDC167, CCDC43, CCDC59, CCDC68, CCDC86, CCDC88C, CCL22, CCN2, CCNA1, CCNB1IP1, CCT8, CD163L1, CD6, CD63, CD70, CD81, CD82, CD9, CDA, CDC25B, CDC6, CDC7, CDH1, CDH26, CDH3, CDK18, CDKN1A, CDKN2AIP, CEBPD, CEBPZ, CELSR1, CEP83, CERS5, CFAP418, CFI, CHCHD1, CHCHD2, CHEK2, CHMP2A, CHORDC1, CHST15, CHST2, CHUK, CIAO2A, CIB1, CKB, CKS1B, CLASP1, CLCA2, CLDN12, CLDN7, CLEC2L, CLIC3, CLK1, CLMB, CLMN, CLYBL, CMPK2, CMTM3, CMTM8, CNGB1, CNTNAP1, COBL, COL17A1, COL4A5, COMMD7, COMMD8, COX14, COX6B2, COX6C, COX7A1, COX8A, COXFA4L3, CPNE2, CPS1, CRBN, CRCP, CRIP1, CRIP3, CRY1, CRY2, CSAG2, CSDC2, CSRP1, CSRP2, CSTA, CSTB, CTR9, CTRL, CTSA, CTSD, CTSF, CTSL, CX3CL1, CXCL2, CXCL3, CXCR3, CYBC1, CYP24A1, CYP27C1, CYP4B1, DAPK1, DCLK1, DCP1B, DCTN6, DCTPP1, DDIT3, DDX39A, DDX60, DECR1, DEMA1, DHFR2, DHRS1, DHRS13, DHRS3, DIABLO, DKK1, DNAAF2, DNAAF3, DNAJC6, DPH2, DRAM1, DRC3, DSC3, DSE, DSG3, DSP, DTX3L, DTX4, DUSP11, DUSP15, DUSP2, DUSP4, DYNC2I1, DYNLT1, DYRK2, DYSF, E2F8, EBNA1BP2, EBPL, ECH1, ECM2, EEFSEC, EFCAB11, EFNA1, EGLN3, EHBP1L1, EHF, EID2B, EIF1B, EIF2A, ELP4, EMC6, ENOPH1, EPC2, EPHA1, EPS8, ERH, ERRFI1, ETHE1, ETV7, EXOC2, EXPH5, FA2H, FABP5, FADS1, FADS3, FAM110C, FAM135A, FAM13B, FAM171A1, FAM177A1, FAM216A, FAM217B, FAM229B, FAM241A, FAM241B, FAM3C, FAP, FBXL17, FBXO16, FBXO2, FBXO4, FBXW12, FCMR, FCSK, FGD5, FGFBP1, FGFR3, FGGY, FHIP2A, FIG4, FIS1, FITM1, FJX1, FKTN, FLNB, FLT4, FNBP1L, FOXF1, FOXJ1, FOXQ1, FSTL1, FUNDC1, FUT1, FUT2, FUT4, FZD10, G0S2, GADD45A, GALNT17, GANAB, GAR1, GAREM1, GAST, GBP1, GBP3, GEM, GFPT2, GJB2, GJB3, GJB4, GJB5, GLB1, GNA15, GNB2, GOLM1, GOLT1B, GORAB, GOT1, GPAM, GPN3, GPR157, GPR68, GPX2, GPX4, GRIA3, GRTP1, GSDME, GSKIP, GSTK1, GSTM4, GSTP1, GSX2, GTF2F2, GTF2H2, GTF2H3, GTF2H5, H2AC11, H2AC13, H2AC14, H2AC6, H2AC7, H2AC8, H2BC12, H2BC12L, H2BC21, H2BC5, H2BC9, H4C14, H4C4, H4C8, HACD4, HAUS3, HBP1, HCAR3, HDDC3, HEATR5A, HEBP2, HECTD2, HERC5, HEY1, HGD, HJURP, HK1, HMGCR, HNRNPA0, HNRNPAB, HORMAD1, HOXC4, HPF1, HPN, HPS5, HSD17B14, HSPA2, HTRA1, IAH1, ID1, IER5, IFI16, IFI27, IFI27L1, IFI30, IFI44L, IFI6, IFIT1, IFITM2, IFITM3, IFNGR2, IFRD2, IFT74, IFT88, IGFBP6, IGFBP7, IGFL1, IL10RB, IL15RA, IL1B, IL22RA1, IL2RG, IL7R, IMP4, INAVA, INPP1, INPP5A, INPP5K, INSIG2, IPO4, IQCB1, IRAK1BP1, IRAK2, IRF2BPL, IRF7, IRF9, ISCA2, ISG15, ISG20, ITGB6, JUNB, JUP, KANK4, KAT2A, KCNN4, KCTD1, KCTD11, KCTD12, KCTD18, KDM1B, KHDC4, KIF26A, KLC3, KLF10, KLHL15, KLK10, KLK11, KLK6, KLK7, KNTC1, KRABD2, KRT13, KRT14, KRT15, KRT16, KRT17, KRT5, KRT6A, LAMA5, LAP3, LAPTM4A, LAPTM5, LBR, LDAF1, LDHA, LEPR, LGALS1, LGALS7, LGR6, LIFR, LIN52, LIPA, LIPE, LMCD1, LPXN, LRG1, LRMDA, LRP11, LRRC37A, LRRC8B, LRRC8D, LSMEM1, LSS, LST1, LTBP1, LY6D, LYPD3, LYPD6B, LYSMD1, MAGED2, MAGEF1, MAK16, MAL2, MALL, MAML2, MAOB, MAP1LC3B, MAP2K6, MAP3K5, MAP4K5, MAPK13, MAPKBP1, MARCKSL1, MARK3, MARVELD1, MASP2, MAT2B, MATN2, MBD5, MBOAT1, MCUB, MDN1, MEGF6, METAP1, METRNL, METTL4, MFSD6, MGST2, MGST3, MIDN, MIOX, MIX23, MLLT3, MLN, MME, MMGT1, MMP2, MMP28, MMRN2, MN1, MOB3C, MOCS2, MPLKIP, MPP1, MPZL3, MRFAP1, MRNIP, MROH6, MRPL33, MRPS30, MRRF, MSMO1, MSRB1, MT1E, MT1HL1, MT2A, MTIF2, MTMR11, MTMR12, MTRF1, MTURN, MVB12A, MVP, MX1, MX2, MXI1, MYBL1, MYD88, MYL6B, MYLK, MYO18A, MYO1E, MYO7B, MZT1, MZT2A, NARS1, NATD1, NBEAL1, NCAPD3, NCBP1, NCF2, NDRG1, NDUFA1, NDUFB11, NDUFB4, NDUFS2, NECTIN4, NEDD4, NEDD8, NEK8, NELL1, NEURL1B, NEXN, NICOL1, NINJ1, NKAPL, NKRF, NLRC5, NMRK1, NMU, NOL11, NOP10, NOP58, NPBWR1, NPC2, NQO2, NRAS, NRBF2, NRM, NSMCE2, NSMCE3, NSRP1, NSUN2, NUDT1, NUDT12, NUDT15, NUDT7, NUP54, NXPH4, OASL, OCIAD2, ODC1, OIP5, OLFML2A, ONECUT2, OR10H1, ORC6, OTUD1, P2RX1, P2RY2, P3H4, P4HA2, PABIR1, PABPC4, PACC1, PAG1, PAIP1, PALD1, PALMD, PAQR5, PARD6B, PC, PCOLCE2, PCSK9, PDE2A, PDE8A, PDLIM1, PEDS1, PEX11B, PFDN5, PFN2, PGAP2, PGAP3, PHF11, PHLDA3, PHLDB3, PI3, PIGF, PIGP, PIGW, PIK3C2B, PIM1, PIM2, PJA1, PLAAT4, PLAC8L1, PLCG2, PLEKHA5, PLEKHG5, PLIN3, PLK2, PLK3, PLLP, PLP2, PMVK, PNMA8B, PNPT1, PODXL, POLD4, POLL, POLR2G, POLR3F, POLR3GL, POP1, POU5F1B, PPIL4, PPL, PPOX, PPP1CA, PPP1CC, PPP1R15B, PPP1R18, PPP1R35, PPP4R1, PRDM13, PRDX5, PRKCD, PRMT3, PROCR, PRR15, PRRG2, PRSS16, PRSS21, PRSS22, PRXL2C, PSENEN, PSMA4, PSMB3, PSMB9, PSME1, PSPN, PTBP2, PTGER4, PTGES3, PTPN6, PTPRE, PTPRU, PTTG1, PTTG1IP, PURA, PUS1, PUS7, PYCARD, RAB10, RAB31, RAB36, RAB38, RAB43, RAB7B, RAD51, RAD51B, RAET1E, RAI14, RANBP17, RAP1B, RAPGEF5, RAPGEF6, RASSF10, RBM28, RBX1, REPS1, RETREG1, REXO4, RGS2, RHBDF1, RHEBL1, RHOC, RHPN2, RIMS4, RIN2, RINT1, RMI1, RNASEL, RND1, RNF139, RNF144A, RNF149, RNF19B, RNPEP, ROGDI, RPL22L1, RPL36A, RPP25L, RPP40, RPS29, RPS6KC1, RRAS, RRP36, RSAD2, RTN4R, RTP4, RTRAF, RUMY1, RWDD2A, S100A10, S100A11, S100A14, S100A16, S100A2, S100A4, S100A8, S100A9, S100P, SACK1H, SACM1L, SACS, SAMTOR, SBNO2, SC5D, SCFD1, SCLY, SCN3A, SCO2, SCP2, SDC4, SDCBP2, SDF2L1, SDHAF4, SDR16C5, SECTM1, SELENOP, SEMA4B, SEPTIN6, SEPTIN8, SERINC1, SERINC5, SERPINB13, SERPINB3, SERPINB4, SERPINB5, SERPINI1, SESN2, SETD1B, SETD7, SH2B3, SH2D2A, SH3BGRL3, SH3TC1, SH3YL1, SHKBP1, SHROOM3, SLA2, SLC15A3, SLC16A2, SLC17A5, SLC19A2, SLC20A1, SLC22A3, SLC25A20, SLC25A25, SLC25A30, SLC26A11, SLC27A2, SLC2A12, SLC35G2, SLC38A6, SLC39A11, SLC3A2, SLC41A1, SLC5A6, SLC67A1, SLC71A1, SLC75A1, SLCO3A1, SLPI, SMARCD2, SMCO4, SMIM14, SMNDC1, SMPDL3A, SMS, SNAPIN, SNRPG, SNX21, SNX29, SPA17, SPACA9, SPAG1, SPATA20, SPC25, SPHK1, SPINK5, SPOCK1, SPON2, SPR, SPRR1A, SPRR1B, SPRY2, SQOR, SRA1, SRD5A3, SRFBP1, SRL, SSB, ST3GAL1, STAM, STARD5, STAU2, STK40, STMN3, STN1, STRADB, STXBP1, STYX, SUCO, SULT1A2, SYBU, SYNC, SYNE3, SYNGR2, SYTL1, TADA1, TAF12, TAF1A, TAF6, TBC1D2, TBC1D7, TCEAL8, TGFB1I1, TGFBR3, TGM1, THAP1, THBD, THUMPD2, TIMP1, TIPARP, TIPE1, TIPIN, TKFC, TMBIM1, TMED1, TMEM106C, TMEM109, TMEM125, TMEM134, TMEM140, TMEM144, TMEM14A, TMEM14C, TMEM154, TMEM167B, TMEM179B, TMEM187, TMEM200B, TMEM203, TMEM237, TMEM250, TMEM256, TMEM258, TMEM42, TMEM45A, TMEM51, TMEM60, TMIGD2, TMPRSS3, TMPRSS4, TMSB10, TMSB4X, TMTC1, TMX2, TNFAIP8, TNFRSF10D, TNFRSF14, TNFSF10, TNIP1, TNNT1, TOMM34, TOP2B, TP53I3, TP73, TPBG, TPMT, TPPP, TRAF3IP2, TRIB2, TRIM21, TRIM47, TRMT11, TRNP1, TRPT1, TSEN34, TSLIG3C, TSLP, TSPAN1, TSPAN31, TSPYL4, TST, TSTD1, TTC22, TTC31, TUBA1A, TUBA1B, TUSC1, TXNRD1, TYW2, UBA3, UBE2L6, UBL5, UBXN7, UBXN8, UCN2, UFC1, UHRF1, UNG, UNKL, UPK3B, UPP1, UQCRH, UQCRQ, UTP14C, UTP20, UTS2, VAMP4, VAMP8, VANGL2, VAT1, VDAC2, VEGFB, VEPH1, VILL, VKORC1L1, VSIR, VTI1A, WASF1, WASF3, WBP2, WDR3, WDR54, WFDC2, WFIKKN1, XPOT, XRCC2, YPEL5, YTHDF2, YWHAG, ZBED2, ZBED8L, ZBTB2, ZBTB32, ZBTB33, ZBTB41, ZC3H12A, ZC3H18, ZC3HAV1L, ZC4H2, ZCCHC24, ZDHHC16, ZKSCAN3, ZNF134, ZNF138, ZNF160, ZNF2, ZNF217, ZNF23, ZNF253, ZNF267, ZNF280C, ZNF280D, ZNF284, ZNF367, ZNF408, ZNF414, ZNF426, ZNF44, ZNF503, ZNF573, ZNF576, ZNF629, ZNF670, ZNF675, ZNF680, ZNF814, ZNF85, ZNF91, ZNF92, ZNFX1, ZNHIT1, ZSCAN29, ZW10
